Gene lists read by software from the paper's tables and supplementary files (Rummagene). Names were converted to human gene symbols, whatever the organism studied; row order is not kept.

Genes (56): CD74, PNP, INPP4B, PARP14, MCM5, PRDX5, RBPJ, DDX18, EDC4, PGK1, KATNB1, IDH3B, ENO3, STX4, CYP26B1, DCC, GNG10, COX6C, GPC6, YKT6, IL4I1, CHST1, AREG, IDH1, COX11, CROCC, APOA2, ID2, NELFCD, RRM2, FGF6, STAG3, PTS, PRKCA, ADAM9, TNF, PTX3, CHRNB1, UTP20, MMP14, SURF1, NECTIN4, ERRFI1, RHOB, DDX39A, CCND2, ARTN, ITGB5, CYP26A1, PTGS2, CDADC1, CSF1, UROS, NDUFA6, GRPEL1, MYC
Column: 12967_2021_2889_MOESM9_ESM.xlsx-Sheet1-Unnamed_44
Caption: order to investigate the landscape of tumor metabolism, we complied a pan-cancer cohort of **9**  Additional file 9: Data 1. Gene signatures mentioned in the study for GSVA analysis

Genes (55): CD40, KRT4, MGMT, FOLH1, EIF2AK3, RRP12, SNX2, PEX11A, GSN, TRIB3, S100A1, KIF5C, UQCRH, JAM3, CRAT, PRC1, TAF13, HSPA1L, CTSC, HMGB2, MCCC2, XK, RPS2, PGK2, ECSIT, STK25, SPEG, PPAT, PRMT3, APOA4, HHEX, MAOA, FOSL1, PF4, COX15, GPC1, ENO2, LMNB1, EPSTI1, IDH3G, CTPS1, PPP1CA, GNG11, MMP3, COX6B1, CXCL6, APAF1, PPFIA4, HK1, HSPE1, GSTO1, GPX3, TRIM26, OVOL2, FKBP5
Column: 12967_2021_2889_MOESM9_ESM.xlsx-Sheet1-Unnamed_45
Caption: order to investigate the landscape of tumor metabolism, we complied a pan-cancer cohort of **9**  Additional file 9: Data 1. Gene signatures mentioned in the study for GSVA analysis

Genes (55): TRIB2, NDUFB5, CXCL16, PDGFA, CITED2, CDH11, E2F3, APOB, TNFRSF9, SLC25A23, EXT1, TAF6, USP15, CXCL13, NR4A1, SPTBN1, PGLS, VIM, HAO2, BUB1B, TSKU, PARP12, COX17, PDAP1, FHL1, TRAF2, SERPINA6, GNG12, ACLY, FTCD, NDUFAB1, SNCA, ETFBKMT, GBE1, IDH2, C1S, RALB, SELENOP, MTHFD2, CAPN2, PRKCE, GFUS, SLC2A1, GART, ARFGEF1, IDE, HS6ST2, SIAH2, PDGFRB, FARSA, ANLN, HSD17B6, LDHA, GLRX, GSTM3
Column: 12967_2021_2889_MOESM9_ESM.xlsx-Sheet1-Unnamed_46
Caption: order to investigate the landscape of tumor metabolism, we complied a pan-cancer cohort of **9**  Additional file 9: Data 1. Gene signatures mentioned in the study for GSVA analysis

Genes (53): PFAS, TSPO, ABCB1, RUVBL2, TAF9, CR1, KIF15, CAVIN2, SLC7A11, GNMT, EXT2, CDK5RAP2, COXFA4, PLAT, RFC3, EPHX2, HSD17B7, TNFRSF12A, PFKFB1, ADCY9, GNG13, RIGI, NMI, ACTN3, CLTA, INSL5, JAG1, LDHA, ARF1, SRPRA, MAP3K6, MARK3, SLC2A3, SLC23A2, ISG20, NDUFS2, WWTR1, DNAJB8, LTBR, LYN, ALG1, LOXL1, GAMT, NDRG1, SDCCAG8, HADHB, RXRA, ITGB4, APOC1, PKLR, CAPG, B2M, COX4I1
Column: 12967_2021_2889_MOESM9_ESM.xlsx-Sheet1-Unnamed_47
Caption: order to investigate the landscape of tumor metabolism, we complied a pan-cancer cohort of **9**  Additional file 9: Data 1. Gene signatures mentioned in the study for GSVA analysis

Genes (54): RNF31, TCAP, BLVRB, FAS, APOC2, GTF2A2, GP1BA, FBP2, CCND2, PEX5, BCL3, LTBP1, KRT19, BCAR3, RNPS1, LDHB, ST3GAL4, MCEE, NOLC1, FN1, PRNP, CLN5, COX5A, MKNK1, GALK1, ACVR2A, SSR1, UBAC1, SCARB1, PAICS, ACTG1, EZH2, RALGDS, BSG, GNGT2, IL13RA2, ATP6V1E1, NDUFB1, SMC3, TMPRSS3, FBLN5, PKM, LAS1L, RASGRP1, RASA1, DUSP6, GFPT1, IL15, PCP4, CHEK1, FBP1, PRDX5, CCL4, GATM
Column: 12967_2021_2889_MOESM9_ESM.xlsx-Sheet1-Unnamed_48
Caption: order to investigate the landscape of tumor metabolism, we complied a pan-cancer cohort of **9**  Additional file 9: Data 1. Gene signatures mentioned in the study for GSVA analysis

Genes (53): GCH1, PUS1, CTSH, HACL1, SELENOW, UBE2S, COX5B, FBP2, JAG1, BCL10, COL12A1, CHEK1, AKT2, SERPINB2, IL17RA, ADSL, CA1, IPCEF1, CFHR2, XIAP, RPE, SERPINA3, ERN1, NDUFS6, ACAT2, SERPINB5, MYLK, PCK1, WSB1, KMT2D, GNAI1, CDK1, HLA-C, APOC3, ITGAV, EIF2S1, PEMT, VPS37D, COX4I1, PRPS1, GCDH, LDHC, THBS1, M6PR, GLA, LDLR, PXMP2, CAMK4, NLRC5, TUBGCP2, MUC1, PENK, LTB
Column: 12967_2021_2889_MOESM9_ESM.xlsx-Sheet1-Unnamed_49
Caption: order to investigate the landscape of tumor metabolism, we complied a pan-cancer cohort of **9**  Additional file 9: Data 1. Gene signatures mentioned in the study for GSVA analysis

Genes (53): GCSH, HSPE1, RBPMS, GLUD1, GPD2, AUH, IRF4, TIMP1, CASP1, FNTA, LPIN1, WFS1, PYGM, FKBP14, NSD2, SQSTM1, NMI, PTEN, ESPL1, LGMN, DGKA, CXCL10, APOC4, IRF1, GAL3ST1, CA2, GNAI2, PFKFB1, KAZN, CHCHD10, CCL2, LDHAL6B, MAOA, B4GALT1, MYL3, ALDH1A2, ELN, SGMS1, ATIC, NME1, ABCG4, IFNGR1, COX6A1, BBOX1, TMEM8B, BDKRB1, SMC4, RANBP1, OLR1, GOT1, RPIA, COX7C, NR1I2
Column: 12967_2021_2889_MOESM9_ESM.xlsx-Sheet1-Unnamed_50
Caption: order to investigate the landscape of tumor metabolism, we complied a pan-cancer cohort of **9**  Additional file 9: Data 1. Gene signatures mentioned in the study for GSVA analysis

Genes (54): LAMA3, FADS2, ARHGDIA, IL9R, CST7, NR0B2, KYNU, CYFIP2, CACNA1A, SLC29A2, ADSS2, RCAN1, CDH11, USO1, SLC2A10, GLO1, CCR5, MAP1S, MCM5, MKI67, APOE, PYGM, GLDC, AK2, LPL, MYH7, MDH1, CTNNB1, ZBTB17, RNMT, SLC27A2, MAPT, TSPO, SPARC, UQCRFS1, RXRB, HMGB3, COX6B1, STC1, CFH, GCK, BSG, GNAQ, TRIM14, HDAC1, ZC3H14, PFKFB2, HRH1, HPGD, MAK, IDO1, COX7B, FBXO6, PDK1
Column: 12967_2021_2889_MOESM9_ESM.xlsx-Sheet1-Unnamed_51
Caption: order to investigate the landscape of tumor metabolism, we complied a pan-cancer cohort of **9**  Additional file 9: Data 1. Gene signatures mentioned in the study for GSVA analysis

Genes (53): STAM2, PNLIP, LDHC, CAD, BRDT, RGS4, UBE2D3, SPDEF, FOXO3, DCTPP1, PSMC2, FN1, PSMB10, KLF4, WIPI1, TDRD7, APOE, FH, GCGR, LRPPRC, SLC35A3, ERCC2, SDHC, SLC2A11, COMP, ALDH9A1, PFKFB3, DHPS, ARHGAP27, IRF1, GRK2, COX6C, WLS, CD40LG, RSU1, TFRC, ZNF292, DBF4, RGN, COIL, APOF, CDC20, CNBP, GPX8, TSG101, LDB3, DUSP2, F3, FKBP4, AMT, PDLIM3, ALDH1A3, IARS1
Column: 12967_2021_2889_MOESM9_ESM.xlsx-Sheet1-Unnamed_52
Caption: order to investigate the landscape of tumor metabolism, we complied a pan-cancer cohort of **9**  Additional file 9: Data 1. Gene signatures mentioned in the study for GSVA analysis

Genes (54): TNFRSF12A, PHKG2, PPIF, COX7A2, DOCK4, PNRC1, GCG, COL5A2, C8B, PTGFR, CXCL11, LTBP2, SUPV3L1, YIF1A, APOA1, IP6K2, CXCL12, RBBP8, HSPB1, DHX58, ATP6V1F, BTG1, BST2, TLR7, GALK1, SLC2A12, SPOCK1, CD36, ACER3, ICAM1, FGF17, POLE4, CGA, HMGCS2, GSR, SERPINE1, EHD1, LRP1, PFKFB4, MDH2, MSH2, UQCR10, KLF1, CLDN9, UBE2E1, TACC3, PLK1, UQCR11, COX6A2, DNM1L, AMMECR1, HLA-DOA, PRDX1, UMPS
Column: 12967_2021_2889_MOESM9_ESM.xlsx-Sheet1-Unnamed_53
Caption: order to investigate the landscape of tumor metabolism, we complied a pan-cancer cohort of **9**  Additional file 9: Data 1. Gene signatures mentioned in the study for GSVA analysis

Genes (53): DHRS3, SORD, PGAM4, PTPN21, IER2, TMPRSS3, FFAR1, COX7A2, KRT8, RHOA, OPTN, SAC3D1, ADA, LAMP2, SLC6A12, ADD1, LRP2, TANK, SLC2A13, DHODH, MCM2, ALAD, ANTXR2, FGF21, CCL2, GJB3, MYC, VPS37B, EGFR, GNMT, SATB1, CLDN18, PTGIR, GLMN, LPA, LMAN1, OGDH, CDKN1C, DDIT3, BMP1, PLIN2, ITGB7, PARP9, CDC27, KCNN1, FABP3, CA2, SLC16A1, STAT2, IKZF4, COX7A2L, KIF2C, SERP1
Column: 12967_2021_2889_MOESM9_ESM.xlsx-Sheet1-Unnamed_54
Caption: order to investigate the landscape of tumor metabolism, we complied a pan-cancer cohort of **9**  Additional file 9: Data 1. Gene signatures mentioned in the study for GSVA analysis

Genes (51): IDH3B, RPL39L, ARF1, HLA-F, SLC16A8, RRM1, RARA, TRIB3, GUCY1A1, SLC2A1, PSMB9, GBP4, YIPF6, COX7B, TIMP2, MAL2, AP3S1, IL32, NT5C3A, GCH1, GPD1, DLGAP5, MCCC1, SAMHD1, PRLR, REL, DIO1, SELENOP, LIFR, SLC2A14, KAT2B, GLUL, MYL7, PRKAR2B, SUCLG1, DKC1, INCENP, IMP4, FMOD, GSTK1, IL6, GLS2, CDKN2C, ANGPTL4, GTF2F1, CSRP2, CD55, TNFSF9, C9, HMOX1, PNPT1
Column: 12967_2021_2889_MOESM9_ESM.xlsx-Sheet1-Unnamed_55
Caption: order to investigate the landscape of tumor metabolism, we complied a pan-cancer cohort of **9**  Additional file 9: Data 1. Gene signatures mentioned in the study for GSVA analysis

Genes (52): SLC1A4, AURKB, SLC25A4, ABCG4, ARHGAP5, PROS1, APOBEC3G, BTG2, CFLAR, ARFIP1, CREG1, SLC2A2, NDUFS6, RRM2, GLS, SLC2A1, SNAPC4, IFI44L, HLA-E, CSF2, CALCRL, SLC2A5, SLC16A3, NDUFV1, TRIM25, PLPP1, LEPR, ITGB5, B3GAT1, LAMA3, NFIL3, CDKN1B, GAPDH, KLK8, NARF, ARF3, HERC6, TIAM1, COX7C, TSC1, CITED2, DHRS7, IL17RB, GJA1, VLDLR, EIF4EBP1, CD9, GRWD1, RGS16, ACO2, MCCC2, RFC4
Column: 12967_2021_2889_MOESM9_ESM.xlsx-Sheet1-Unnamed_56
Caption: order to investigate the landscape of tumor metabolism, we complied a pan-cancer cohort of **9**  Additional file 9: Data 1. Gene signatures mentioned in the study for GSVA analysis

Genes (51): TIMP1, HMGCS1, PPARG, BCKDHB, APOM, EIF4A1, PROP1, CBFA2T3, AAAS, GAPDHS, GLS2, PRKAB1, PCSK4, PAPSS2, MRPL15, CBL, GSN, FCN1, APOD, CSF3, CDK2, SPP1, CD2, FAH, FANCC, CHRNA1, LAMC2, ARNT2, DUT, GCLM, RIPK2, CDC25A, STEAP4, NDUFA7, PSME1, TIMP3, JMJD6, PRDX1, CLU, TXN, CBR1, COX8A, CMPK2, ALDH8A1, FOS, SLC2A2, MTR, ANP32E, PLOD2, INS, UNG
Column: 12967_2021_2889_MOESM9_ESM.xlsx-Sheet1-Unnamed_57
Caption: order to investigate the landscape of tumor metabolism, we complied a pan-cancer cohort of **9**  Additional file 9: Data 1. Gene signatures mentioned in the study for GSVA analysis

Genes (52): NR3C2, G6PD, TOR1AIP2, AURKA, MPHOSPH10, STOM, GLDC, IDI1, SHMT1, TXNRD1, EXT1, ALDH2, ITPR3, LEF1, QSOX1, NDUFC2, GRHPR, ARNT, ACLY, NET1, POLR1H, CYCS, SLC25A32, CCL5, SSPN, PSMA4, TRIP13, WARS1, CPT1A, PLAAT3, NFKBIE, BMP2, GPR132, EIF2S1, DMAC2L, NRAP, IL13, GOT1, FBXO7, SFN, GZMK, CD9, SLC2A3, GPR87, FH, NASP, GUCY1A1, F2RL2, TSPAN8, TFF3, SAMD9L, LGALS7
Column: 12967_2021_2889_MOESM9_ESM.xlsx-Sheet1-Unnamed_58
Caption: order to investigate the landscape of tumor metabolism, we complied a pan-cancer cohort of **9**  Additional file 9: Data 1. Gene signatures mentioned in the study for GSVA analysis

Genes (52): KCNJ11, HRAS, ARSA, RPS3, NDUFB3, TIMP3, CASP1, ME2, NR4A3, TYMP, ABCA6, LRPPRC, IFNGR1, NDUFV2, RFC4, SOCS1, GCLM, STAG1, NDUFA12, SLC2A4, F3, H1-0, MOCS3, TGFBRAP1, SERPINE1, RTP4, FAS, BMPR1B, SRP19, TATDN2, ACOT2, GPI, CXCL3, UGCG, TPI1, CTNNA1, EPSTI1, PRKCB, CMKLR1, CD9, GYS2, PDGFB, H2AX, MLLT10, CS, COL3A1, HSD11B1, STX5, DST, SLC29A2, SLC7A5, IL4R
Column: 12967_2021_2889_MOESM9_ESM.xlsx-Sheet1-Unnamed_59
Caption: order to investigate the landscape of tumor metabolism, we complied a pan-cancer cohort of **9**  Additional file 9: Data 1. Gene signatures mentioned in the study for GSVA analysis

Genes (52): GNA14, GCLC, RABGAP1, AMPH, GINS2, STARD4, FASLG, UQCRC2, ABCC1, OXA1L, HEBP1, UBA7, SLC5A6, MIOX, GPX1, CFH, ITPA, G0S2, VCAM1, XPOT, PDK2, CYB5A, SERPINA5, SCRN1, CCND3, TYMS, HMMR, SPAG4, NFKBIZ, ARSB, NLRP3, SLC2A5, CD99, NDUFB3, ELOVL6, RETSAT, G6PC1, KCNH1, SLC35B1, NOS1, MVP, PTPN2, PDK3, TGFB1, TMEM176B, PHLDA1, PLK2, CCND1, SNRPG, PRKAR1A, NAT1, CLU
Column: 12967_2021_2889_MOESM9_ESM.xlsx-Sheet1-Unnamed_60
Caption: order to investigate the landscape of tumor metabolism, we complied a pan-cancer cohort of **9**  Additional file 9: Data 1. Gene signatures mentioned in the study for GSVA analysis

Genes (52): DCC, EIF4E, CASP10, ANKZF1, CYB5R3, TKTL1, NDUFC1, PSME2, CASP1, LSM4, CCN1, HBD, IL4R, HAO1, PRKAR1B, PARP14, UCK1, NDUFA6, CYB5R1, PREP, SEC31A, ASNS, IER5, ADGRA2, E2F8, MOCS2, PHB2, IMPA2, P4HA2, ART3, MDH2, IQGAP2, MAP3K8, IL15RA, FLNB, SLC2A6, ABCC8, BCL10, CTNNB1, NDUFS2, ARSD, GALNS, FSCN1, KARS1, FADS1, MIOS, JAGN1, TLR6, SLC22A5, FBXO5, GJA5, POM121
Column: 12967_2021_2889_MOESM9_ESM.xlsx-Sheet1-Unnamed_61
Caption: order to investigate the landscape of tumor metabolism, we complied a pan-cancer cohort of **9**  Additional file 9: Data 1. Gene signatures mentioned in the study for GSVA analysis

Genes (52): CLN6, G6PC2, PF4, RRAD, RAB4A, IGF2R, DHCR7, ADORA2B, EDIL3, MYF6, ITGA4, NUDT4, HSP90AA1, POLQ, VAMP7, UQCR11, LTA4H, CA2, CLTC, BRCA1, PSMD14, COL16A1, PRKAR2A, B2M, CHAC1, HSD17B10, MXD1, BRF2, CCNB2, UGP2, TNFSF9, CYC1, EPHX2, SDHB, ARAP3, RCHY1, NDUFB4, LRP1, MTHFD2, GALK1, LAPTM5, TMEM97, SNCB, CITED2, UCK2, TNFAIP2, SLC2A7, WFS1, GAPDHS, PECR, SSB, ARSL
Column: 12967_2021_2889_MOESM9_ESM.xlsx-Sheet1-Unnamed_62
Caption: order to investigate the landscape of tumor metabolism, we complied a pan-cancer cohort of **9**  Additional file 9: Data 1. Gene signatures mentioned in the study for GSVA analysis

Genes (52): CSF2, CAT, PCNA, CALD1, PSMA4, GEM, CD38, MYH2, TRIM5, TGFB2, STC2, IFITM2, COL1A2, MYOF, GNAI2, COL2A1, FGD4, GCH1, CDC25B, VDAC3, NPHP1, RFC5, PRKAR2B, TSC2, CD37, NDUFA13, NDUFA5, CTSD, FBXO9, EZH2, PEX12, BCKDHB, CYCS, MYBL2, EIF4H, G6PC1, POLE3, GP9, GALT, LPIN2, SLC26A2, MTHFR, UPP1, ARSF, ENO2, ALDOB, NIBAN1, IDH3G, SCAMP3, PTGES, SLC2A8, HGD
Column: 12967_2021_2889_MOESM9_ESM.xlsx-Sheet1-Unnamed_63
Caption: order to investigate the landscape of tumor metabolism, we complied a pan-cancer cohort of **9**  Additional file 9: Data 1. Gene signatures mentioned in the study for GSVA analysis

Genes (51): UROS, CD79A, INSIG1, RAD23A, OLR1, PLSCR1, XDH, C1S, MAGEE1, FGF22, AP2B1, GOT2, GADD45A, RAD21, NDUFB6, HNMT, STC2, LHX9, ACSL4, TGFBI, FAH, DECR1, CAT, SRSF3, S100A9, AIFM3, ABR, WWC1, ASAH1, PRKACA, CLGN, SMS, POLD1, PDIA5, CDH1, PDK3, SLC2A9, GPX3, CS, MAPK12, CAB39L, TIMM10, MTRR, UGT2B17, IL6, JUN, RPS27L, DUSP14, SAC3D1, GALE, PPA1
Column: 12967_2021_2889_MOESM9_ESM.xlsx-Sheet1-Unnamed_64
Caption: order to investigate the landscape of tumor metabolism, we complied a pan-cancer cohort of **9**  Additional file 9: Data 1. Gene signatures mentioned in the study for GSVA analysis

Genes (50): YKT6, STMN1, WAS, ZMIZ1, PTGER2, NPY4R, FYN, TOMM22, SOCS1, NDUFB7, CTSK, HPRT1, SLC2A7, PRKACB, MAST2, PPP1CA, SMPD1, GCKR, INHBB, IDH2, CPAP, YWHAH, EXT2, CCT4, LAP3, EMP2, GNMT, CLP1, CD38, PLAUR, PGAM2, ELMOD3, ERRFI1, CTSZ, TALDO1, TK1, CYP2S1, CCN5, ATP6V1G1, CXCL10, HPD, RAB22A, NABP1, MMUT, RB1, CIDEA, RACGAP1, PALS1, DLAT, FBLN1
Column: 12967_2021_2889_MOESM9_ESM.xlsx-Sheet1-Unnamed_65
Caption: order to investigate the landscape of tumor metabolism, we complied a pan-cancer cohort of **9**  Additional file 9: Data 1. Gene signatures mentioned in the study for GSVA analysis

Genes (52): NCK1, ACAA1, TFDP1, ELANE, TKT, GDA, ACOT7, AURKA, PKLR, LDHA, QPRT, SLC25A13, PLK2, MYOG, DUSP3, PRKACG, AGL, ZNF639, SGK1, ITPA, CKS1B, ABCA9, IDH2, NME4, NDUFB9, TMCC2, MTOR, JUP, ABCC5, MYC, HAL, SUV39H1, LSM1, ACVRL1, SEMA3B, LAMP3, ATP5PB, CASP1, ORM1, RAP1GAP, AP3B1, PPP3R1, PPP1R15A, DLD, OVOL2, WDR37, SGCB, BRPF3, CSF3R, DLK2, ITGAE, ENO3
Column: 12967_2021_2889_MOESM9_ESM.xlsx-Sheet1-Unnamed_66
Caption: order to investigate the landscape of tumor metabolism, we complied a pan-cancer cohort of **9**  Additional file 9: Data 1. Gene signatures mentioned in the study for GSVA analysis

Genes (51): FBP1, SDAD1, CENPF, AK7, MYH4, BLVRA, KPNA2, DLG5, WNT16, DLST, SPI1, HMGCR, HMMR, PRIM2, ECM1, ACSL5, ICAM1, HCCS, EIF2S2, UROC1, PRKCA, POLH, GBP4, PRIM1, CASP9, RETSAT, IL1B, MUC1, GNAI1, SOD2, PNRC1, PIM1, HSP90B1, CDKN3, CLCN2, PLAT, MERTK, COASY, BHLHE40, ZMIZ1, TPI1, GAPDHS, ITPK1, GNS, NDUFA2, CEL, ACTN2, HGF, MYC, CRYZ, TPD52
Column: 12967_2021_2889_MOESM9_ESM.xlsx-Sheet1-Unnamed_67
Caption: order to investigate the landscape of tumor metabolism, we complied a pan-cancer cohort of **9**  Additional file 9: Data 1. Gene signatures mentioned in the study for GSVA analysis

Genes (50): TMEM164, WARS1, APOC1, PMP22, VPS28, CYB5R3, ATP6V1H, IDO1, IL4, HMOX1, SOX3, LCT, INSIG1, TNFRSF21, CLU, LONP2, RDH16, EIF4A2, RAB40C, NCOA7, KIF20B, SLC35B2, GLCE, GATA1, CDA, CDK4, RBP4, EGR2, PDK3, SLC6A14, NT5C, GYPC, HADHB, PKLR, BDH1, GAPDH, HPGD, ESRRA, AEBP1, LAMA2, AGO2, NDUFA3, MAP3K7, ECH1, MSH2, ABCA2, E2F1, MAPKAPK2, RELA, ZNRF4
Column: 12967_2021_2889_MOESM9_ESM.xlsx-Sheet1-Unnamed_68
Caption: order to investigate the landscape of tumor metabolism, we complied a pan-cancer cohort of **9**  Additional file 9: Data 1. Gene signatures mentioned in the study for GSVA analysis

Genes (50): CXCR4, FSTL3, GBF1, NDUFB8, GLB1, LY96, HIBCH, LAYN, ABCB6, PSME1, ATF3, ATP5PD, MARCKS, MT3, ARL3, CDKN3, EIF4E, ERCC5, CDON, GBE1, TMEM140, CHPT1, IL15, ITGB1BP2, GCKR, SOCS3, SNRPD3, WASF2, CRIP2, INMT, AGFG1, RBM38, NT5M, DHFR, PRKACG, HBEGF, SOD2, TNFRSF21, ECHS1, ATXN2, CHAF1A, STAT2, FDPS, DHCR24, ANKH, PIK3R5, TSG101, PGF, TNFAIP6, NNMT
Column: 12967_2021_2889_MOESM9_ESM.xlsx-Sheet1-Unnamed_69
Caption: order to investigate the landscape of tumor metabolism, we complied a pan-cancer cohort of **9**  Additional file 9: Data 1. Gene signatures mentioned in the study for GSVA analysis

Genes (51): CASP7, SLA, GNAI3, KRT18, PRDX2, PIK3R3, CD74, NOLC1, MYH10, IL7R, MEF2C, LGALS3, PGK2, PDHA1, MLX, ECI1, NT5E, GRB2, FLT4, CDA, IARS1, ABCA8, USP11, SLC2A6, PPP1R2, GAPDHS, KLK10, ADORA2B, ISG20, TPM2, GYG1, UGDH, PSMD1, GPC4, ADSS1, DIO3, ALB, PFN1, CTSS, NDUFB10, DHCR7, BHMT, CDH13, SUCLG1, KLK8, NFIL3, SNAP91, SLC12A3, ATAD2, ENPP1, MED13L
Column: 12967_2021_2889_MOESM9_ESM.xlsx-Sheet1-Unnamed_70
Caption: order to investigate the landscape of tumor metabolism, we complied a pan-cancer cohort of **9**  Additional file 9: Data 1. Gene signatures mentioned in the study for GSVA analysis

Genes (51): RNF123, LUM, GMPR, SRF, GNPDA1, PFKM, DDIT3, MTHFD1, CENPE, BMX, IMMT, STAT5A, NDUFA8, IRF2, NOS1, FADS1, CAV2, RACK1, GSTZ1, SPON1, PRSS36, PSMG1, EGFR, IVD, CD47, UPP2, TAF1C, ECD, IRF1, NOTCH2, ELOVL5, FLT3LG, SERPINC1, RHOB, IL18, DDX10, AGL, NDST3, NDUFB2, SEMA3B, YBX2, PPP2CA, ALCAM, ENPP2, RPA1, INHBA, PTGER4, GSPT1, CHST2, CNN2, ETFA
Column: 12967_2021_2889_MOESM9_ESM.xlsx-Sheet1-Unnamed_71
Caption: order to investigate the landscape of tumor metabolism, we complied a pan-cancer cohort of **9**  Additional file 9: Data 1. Gene signatures mentioned in the study for GSVA analysis

Genes (51): IDH3B, GABBR1, PSMA3, NDUFC1, KRT18, GPC1, DAB2, LMNA, DIO1, TMEM45A, PRF1, CYTH2, DLD, CNN3, BMP2, GOT2, PFN1, RET, FABP5, ATP1A1, STS, DNTT, CHFR, PPP2CB, TAOK2, CYP11A1, STMN1, ADH7, ETFB, PLA2G12A, TRIM14, ITGA7, MINPP1, TGFB1, BUB3, GEMIN4, UCHL5, NT5C1A, RAPGEFL1, SYNJ2, ENPP3, GNE, AGRN, SLC38A2, DUSP5, GCAT, TARBP2, CKM, ANXA1, CCND2, PGAM2
Column: 12967_2021_2889_MOESM9_ESM.xlsx-Sheet1-Unnamed_72
Caption: order to investigate the landscape of tumor metabolism, we complied a pan-cancer cohort of **9**  Additional file 9: Data 1. Gene signatures mentioned in the study for GSVA analysis

Genes (50): JAK2, GADD45B, B4GALT2, GZMB, HMGCS1, POLH, NAMPT, DHRS1, MDH1, SMAD7, IGFBP7, BNIP3, PDLIM3, PROCR, TIPIN, CPB1, CKB, CD82, TARS1, ITIH1, TRAF1, OPA1, S100A11, EMP3, SMARCC1, BCAN, SLC16A1, RXRA, IL12RB1, TNP2, FCGR1A, TNS1, MID1, NT5C1B, FUCA1, PLCB1, ETFDH, MAPK10, CSF2, PABPC4, PLEK2, YKT6, MRAP, AMIGO2, SERPINB2, CYP39A1, NDUFA1, SMC1A, AK3, GPC3
Column: 12967_2021_2889_MOESM9_ESM.xlsx-Sheet1-Unnamed_73
Caption: order to investigate the landscape of tumor metabolism, we complied a pan-cancer cohort of **9**  Additional file 9: Data 1. Gene signatures mentioned in the study for GSVA analysis

Genes (50): ARID5B, TK1, ILF3, BASP1, MAGIX, NDUFB1, PCCA, ITGB1BP1, ALDH18A1, CPEB2, CALR, LCP2, CKM, KLC1, CTSE, SLC26A2, AK4, EPCAM, FDXR, FDX1, ACOT12, CCT5, PRSS23, CACNA1H, FUT8, VNN1, TJP3, NFIL3, IL2RA, CRAT, INSIG1, CDK2, IGF2, ZW10, RNF4, IL7, EZH2, CETN2, MDK, SLC25A11, PLCB2, LCLAT1, H2AC25, DUT, TNFSF9, PLIN2, GPC4, MARCHF1, ATF3, MAP1B
Column: 12967_2021_2889_MOESM9_ESM.xlsx-Sheet1-Unnamed_74
Caption: order to investigate the landscape of tumor metabolism, we complied a pan-cancer cohort of **9**  Additional file 9: Data 1. Gene signatures mentioned in the study for GSVA analysis

Genes (49): ETFDH, SLC22A5, ARHGDIG, ATP5ME, CNDP2, INPPL1, PTPN11, SIAH1, PRPS2, CRAT, CKMT2, PLCB3, NR1H4, NDUFS5, CDCA8, SLC26A2, TENT4A, NUDT13, DDIT4, ITGA5, CAV1, AKR1A1, GPC5, TTR, DNAJA1, IFNB1, DMTN, MARK4, SOCS1, GALC, ZEB1, CDC7, NMUR1, CYC1, SOCS3, SERPINE1, IL3RA, PCCB, CDC14B, SQLE, FH, THEM4, MIOX, IFI30, FBN1, HBZ, GSN, TP63, POLD1
Column: 12967_2021_2889_MOESM9_ESM.xlsx-Sheet1-Unnamed_75
Caption: order to investigate the landscape of tumor metabolism, we complied a pan-cancer cohort of **9**  Additional file 9: Data 1. Gene signatures mentioned in the study for GSVA analysis

Genes (49): INCENP, HSPA4L, CYFIP1, PDXK, VCAN, ESPL1, NDUFB5, IRF2, CASP5, IGFBP5, TRIB1, CANT1, MST1, SLC25A19, POMP, MGP, FCMR, HDGF, CDKN2A, IL12RB1, KLF1, AGPAT1, PTEN, AMPD3, CD36, HSPA9, CKMT1A, B4GALNT1, ARL4A, SLC6A6, FXN, IL2RB, ALDH2, ACP1, TNFAIP8, PDHB, SNAP25, SULT1A1, CACNG1, GPC6, CALML5, ARL8A, ITPK1, ADAM10, RIT1, ALDH7A1, RETSAT, JAK2, CLDN6
Column: 12967_2021_2889_MOESM9_ESM.xlsx-Sheet1-Unnamed_76
Caption: order to investigate the landscape of tumor metabolism, we complied a pan-cancer cohort of **9**  Additional file 9: Data 1. Gene signatures mentioned in the study for GSVA analysis

Genes (48): PCP4, CCR1, PDE4B, SLC29A1, SMAD7, STAT4, ARPC2, DYRK1A, RAP1A, CHKA, NCAPD2, NUDT1, ATP5MF, CKS1B, ECI2, NNT, TLR1, TIPARP, SLC12A2, ACOX1, FETUB, EPHX1, SLC2A1, SEC11A, ALDH9A1, F3, HLA-DMA, CSF1, MKNK2, PPFIA4, PRPF31, RAB5A, RNF11, SULT2B1, IFI30, CEP57, ACE, GLUD1, XPO7, XRCC5, BCL2, KRT1, KYNU, CDK7, IRF1, VEGFA, HSPG2, GPC3
Column: 12967_2021_2889_MOESM9_ESM.xlsx-Sheet1-Unnamed_77
Caption: order to investigate the landscape of tumor metabolism, we complied a pan-cancer cohort of **9**  Additional file 9: Data 1. Gene signatures mentioned in the study for GSVA analysis

Genes (49): CPQ, RANBP1, SOD1, BCAR3, NEK7, ACOX2, PAPSS2, B3GALT6, MB, MAPDA, IL15, SLC2A2, KLF7, NDUFB7, CCT2, CD7, CYP1A1, UXT, ALG1, EIF4A3, NDUFS1, ALDOA, MKRN1, AHCYL1, CXCL1, SDHD, GPD1L, ABHD4, CNTFR, SNX24, GOLGA4, PARP12, PPP2R1B, RXRG, SLC7A5, RELA, PRRX1, SRC, EXO1, FGL2, CROT, NDST1, LPAR1, CYP51A1, BRAF, GOT2, DGCR8, MTHFR, PTGS2
Column: 12967_2021_2889_MOESM9_ESM.xlsx-Sheet1-Unnamed_78
Caption: order to investigate the landscape of tumor metabolism, we complied a pan-cancer cohort of **9**  Additional file 9: Data 1. Gene signatures mentioned in the study for GSVA analysis

Genes (49): ATP6V1F, BIRC2, SULT1A1, GPI, WNT5A, H2AJ, KARS1, CNP, IDH2, POP4, SMOX, PANK2, MRE11, LCK, IRS2, ACOX3, ACTN1, SPOP, DDX31, C3AR1, IRAK2, SLC2A3, TNFAIP6, ANG, HLA-DOB, ABCB11, CDK5R1, GAD1, STK11, PBX2, H2AZ1, LIAS, HSPA5, VDAC3, SPHK1, FGL2, PRNP, NAB2, SEC24D, NDUFV1, ACSL5, ARHGAP4, PLA2G2A, CTSE, CAB39L, RAD51, ALDH1A1, TFAP2C, PTK2
Column: 12967_2021_2889_MOESM9_ESM.xlsx-Sheet1-Unnamed_79
Caption: order to investigate the landscape of tumor metabolism, we complied a pan-cancer cohort of **9**  Additional file 9: Data 1. Gene signatures mentioned in the study for GSVA analysis

Genes (49): ATOX1, CDO1, CAV1, SAP30, HSDL2, ANGPTL4, CD8A, CXCL6, F3, ENO1, ENTPD7, LIPT1, MTX2, SLC2A4, SCHIP1, UGT2B17, AP1G1, GPX4, POMC, SDC1, AKR1C2, EEF1AKMT1, EEIG1, ENO2, MYOT, TTC39A, TFDP1, MAPK14, ARPC3, SYT5, PANK3, SURF1, TENT5A, NDUFS2, ME1, TRAF4, RIPK2, CXCL9, KIF4A, TRIM26, CDC42EP4, PEX11G, DDT, RPS6KA3, ITGB3, ERO1A, TRAF1, TFDP2, DEK
Column: 12967_2021_2889_MOESM9_ESM.xlsx-Sheet1-Unnamed_80
Caption: order to investigate the landscape of tumor metabolism, we complied a pan-cancer cohort of **9**  Additional file 9: Data 1. Gene signatures mentioned in the study for GSVA analysis

Genes (49): SDHB, EIF4G2, ANKZF1, PIK3CA, ALDOA, TLR8, PUS1, CEBPG, IFT88, ICAM1, GJA1, HMOX1, MXI1, TSC22D1, LMNB1, MAP4K2, TALDO1, GSTZ1, SLC2A5, CADM1, IDI1, CD44, TKFC, PANK4, LITAF, SASS6, CELSR2, GRPEL1, MAPK1, PITX2, PLOD2, ENTPD8, MEF2D, GAA, NFYB, PNP, ERBB2, NDUFA10, ADORA2B, HMGCS1, MMP14, CTSF, CCND1, VDAC3, VCAM1, BCL2, IL4R, SLCO1A2, CAPN5
Column: 12967_2021_2889_MOESM9_ESM.xlsx-Sheet1-Unnamed_81
Caption: order to investigate the landscape of tumor metabolism, we complied a pan-cancer cohort of **9**  Additional file 9: Data 1. Gene signatures mentioned in the study for GSVA analysis

Genes (49): ALDH1A1, CMTR1, TMPRSS6, GSR, SERPINA6, HADHA, HBB, KPNB1, IGF1, PRSS23, CREBBP, UGP2, MDH1, SMTN, CYB5B, GOSR2, SLC45A2, GYG2, TNFAIP6, P2RX7, SDHC, IL7, PTEN, ID2, IER5, ITGAV, KIF22, ADA, TKT, NPTXR, ACP5, SDC4, GRK5, CD151, IER3, PCOLCE, TKTL1, CSRP1, LSR, LATS1, ARPP19, CCL4, CD274, KLK7, NCK1, NDUFA9, BAG3, PDLIM5, XPOT
Column: 12967_2021_2889_MOESM9_ESM.xlsx-Sheet1-Unnamed_82
Caption: order to investigate the landscape of tumor metabolism, we complied a pan-cancer cohort of **9**  Additional file 9: Data 1. Gene signatures mentioned in the study for GSVA analysis

Genes (49): SSR3, SHMT2, CD44, CACNA2D2, CPM, TAX1BP3, CDKN1A, OPHN1, CLN8, SULT1B1, TMEM50A, CD36, HADHB, NME3, JPT1, SLC27A1, UNG, KLKB1, IL2RG, BCL2L10, GREM1, NCS1, CD47, KDELR3, THNSL2, VAMP2, NEK2, STBD1, ATP5MC2, EIF2S3, TMEM100, CIITA, OLFM1, ARTN, SRM, AIMP1, CALB2, GZMB, GYS1, DUSP1, CXCL11, LHPP, MOSPD1, NDUFA5, MIF, RPS6KA3, CD1D, SLC11A2, NADK
Column: 12967_2021_2889_MOESM9_ESM.xlsx-Sheet1-Unnamed_83
Caption: order to investigate the landscape of tumor metabolism, we complied a pan-cancer cohort of **9**  Additional file 9: Data 1. Gene signatures mentioned in the study for GSVA analysis

Genes (49): RCE1, CSF1, PFN1, NAMPT, VLDLR, LPAR6, NUDT15, PARP4, IER3, RDH11, SMC1A, MLXIPL, NDUFS3, RAPGEFL1, GTF3C5, CA2, GAA, SELL, TXNRD1, GCDH, GABARAPL1, INHBA, LBR, TSC22D1, UBA2, GYS2, ADAMTS1, NR1I2, DCPS, CNP, WASL, CCL7, STAM2, PLAUR, CNTN1, CDS1, AURKA, ITGB1, CEBPB, MSRB2, BCKDHA, NANP, CD2, HCCS, SLC25A37, STAM, CHRNG, IMMT, AIMP2
Column: 12967_2021_2889_MOESM9_ESM.xlsx-Sheet1-Unnamed_84
Caption: order to investigate the landscape of tumor metabolism, we complied a pan-cancer cohort of **9**  Additional file 9: Data 1. Gene signatures mentioned in the study for GSVA analysis

Genes (49): HSD17B10, NR4A2, SLC30A1, CAV1, AMACR, P2RY2, GC, GADD45G, ASB13, H1-6, PLAU, ZNF292, IL11, CALM1, GPD2, PTGIS, TSPAN4, B3GALT6, EEF1E1, COL5A3, ABCA1, CNOT2, MAP3K11, MDH2, C3, SELP, G6PD, ADIPOR1, CTBP1, HUS1, KPNB1, TMBIM6, FASLG, RGS16, ASCL1, TPD52L1, NDUFV2, LTB, NUDT16, CDS2, NCOA4, HAS1, CCNE1, NT5C, PKLR, GRINA, MOV10, GCH1, TFPI2
Column: 12967_2021_2889_MOESM9_ESM.xlsx-Sheet1-Unnamed_85
Caption: order to investigate the landscape of tumor metabolism, we complied a pan-cancer cohort of **9**  Additional file 9: Data 1. Gene signatures mentioned in the study for GSVA analysis

Genes (49): ABCA1, SOS1, LEP, CBX8, B3GAT1, NDUFS8, DOCK9, MMP2, BID, ABCB6, CASP8, NOD1, STC2, PC, ALDH3A1, TIPARP, VCAN, HSPB2, UGCG, GMCL1, HSD11B2, PSMA7, HSPA9, IL17RB, ADIPOR2, KIF20B, MMP3, CTPS2, CD40LG, COL11A1, HRAS, HAS2, CD36, CDCA3, SHC1, AKAP12, GPR18, MCCC1, SNAP23, ABCA4, STAB1, RHOB, IGFBP1, SLC25A3, AK1, NHERF1, HYCC2, MYC, ACOX2
Column: 12967_2021_2889_MOESM9_ESM.xlsx-Sheet1-Unnamed_86
Caption: order to investigate the landscape of tumor metabolism, we complied a pan-cancer cohort of **9**  Additional file 9: Data 1. Gene signatures mentioned in the study for GSVA analysis

Genes (48): TTR, CISH, SOD1, HTRA1, TPST1, RBP1, KRT13, CDH8, NDUFS7, MTNR1A, IL2RA, CES1, ABCA3, ABL1, SLC6A8, ASF1B, SCN1B, TOP1, FFAR2, ATP6V1D, HTRA2, DAPP1, CDC42BPA, TXNIP, TRA2B, B3GAT3, PLAUR, RAB1A, SLC35B2, GTF2H1, CETP, SPCS3, MEP1A, PTH1R, VDAC2, RRM2B, TNFRSF9, HAS3, KYNU, POLG2, FPR1, ADCY6, SGCA, MCCC2, CD36, SCD, SLC22A5, GNG2
Column: 12967_2021_2889_MOESM9_ESM.xlsx-Sheet1-Unnamed_87
Caption: order to investigate the landscape of tumor metabolism, we complied a pan-cancer cohort of **9**  Additional file 9: Data 1. Gene signatures mentioned in the study for GSVA analysis

Genes (47): FGF2, COXFA4, GLA, TAP1, PTBP2, ADRA2C, SLC25A28, COX5A, H2AX, FRK, UBE2D3, HEXA, ERCC3, SHMT2, ODC1, GP2, HELZ2, PDHB, NLRP3, IDH1, GP1BA, ACOT9, RASGRP1, RFC4, CAVIN3, PROK2, MTR, SGK1, SLC23A1, HCLS1, ATP1A3, PDS5B, TFRC, IL6ST, ZFP36L1, DCTPP1, B3GNT3, PTK2B, TIAM1, PGM2, BDKRB2, CDK13, VDAC2, POLA2, ELOVL6, EBP, RBP2
Column: 12967_2021_2889_MOESM9_ESM.xlsx-Sheet1-Unnamed_88
Caption: order to investigate the landscape of tumor metabolism, we complied a pan-cancer cohort of **9**  Additional file 9: Data 1. Gene signatures mentioned in the study for GSVA analysis

Genes (48): DBF4, CCN5, SDC1, CACNA2D2, GNAI3, DHRS2, PNO1, APRT, RCL1, SNTB1, CCND3, CDK6, ATP6V1B1, TDO2, NAP1L2, SFMBT1, ATXN1, COX7A1, IDH2, CAB39, HYAL2, GYS1, ACADM, PSME2, CCNC, NUDT18, TMEM176B, TNIP1, HEXB, B4GALT1, NUDT12, PA2G4, SLC1A4, LTC4S, PTGES, NDUFS6, IGF1R, PLAT, EPB41L2, KIF1B, CD207, RBP4, SELL, TIMELESS, SRSF1, USP14, APOA1, MAT1A
Column: 12967_2021_2889_MOESM9_ESM.xlsx-Sheet1-Unnamed_89
Caption: order to investigate the landscape of tumor metabolism, we complied a pan-cancer cohort of **9**  Additional file 9: Data 1. Gene signatures mentioned in the study for GSVA analysis

Genes (48): MYL9, ABCA1, TKTL1, SPARCL1, NAMPT, ERCC8, HELLS, COX7A2L, WRAP73, LARGE1, PERP, GSTT2, ADRM1, PIK3R3, SULT2B1, STIL, ITSN1, PRKAR2A, EIF3A, PCBP1, COL4A2, FASN, STX12, AQP3, IDH3A, SERPINA1, TRAFD1, NUDT9, FOSB, RPS14, LCP2, CCR8, AP2M1, ALDH6A1, SERPING1, TOP1, PTCH1, NDUFV3, ADORA2B, ARL2BP, TACR1, AKAP12, IFNGR1, HMMR, SDC1, GADD45A, B4GALT2, UGT8
Column: 12967_2021_2889_MOESM9_ESM.xlsx-Sheet1-Unnamed_90
Caption: order to investigate the landscape of tumor metabolism, we complied a pan-cancer cohort of **9**  Additional file 9: Data 1. Gene signatures mentioned in the study for GSVA analysis

Paper: PMC8142489 (part 2 of 6)
